Gene lists read by software from the paper's tables and supplementary files (Rummagene). Names were converted to human gene symbols, whatever the organism studied; row order is not kept.

Genes (22): ALOX12, ALOX15B, ALOX5, ALOX5AP, CMKLR1, CYP4F22, CYP4F3, CYP4V2, EPHX1, EPHX2, FPR2, HPGD, LTA4H, LTB4R, LTB4R2, PLA2G12A, PLA2G15, PLA2G4A, PLA2G4C, PLA2G6, PTGS2, TBXAS1
Column: main.nxml-Table_2-Classical_monocytes; main.nxml-Table_3-Intermediate_monocytes

Genes (33): CDK11A, FAU, PIK3C2B, PIK3R2, RPL21, RPL22, RPL23A, RPL27, RPL27A, RPL30, RPL32, RPL34, RPL35A, RPL36AL, RPL39, RPLP1, RPS10, RPS11, RPS12, RPS13, RPS14, RPS15A, RPS16, RPS17, RPS18, RPS19, RPS20, RPS23, RPS25, RPS26, RPS27L, RPS8, UBA52
Column: main.nxml-Table_7-EIF2_Signaling

Genes (20): FAU, ITGB5, PIK3C2B, PIK3R2, RPS10, RPS11, RPS12, RPS13, RPS14, RPS15A, RPS16, RPS17, RPS18, RPS19, RPS20, RPS23, RPS25, RPS26, RPS27L, RPS8
Column: main.nxml-Table_7-Regulation_of_eIF4_and_p70S6K_Signaling

Genes (20): FAU, PIK3C2B, PIK3R2, RPS10, RPS11, RPS12, RPS13, RPS14, RPS15A, RPS16, RPS17, RPS18, RPS19, RPS20, RPS23, RPS25, RPS26, RPS27L, RPS8, VEGFB
Column: main.nxml-Table_7-mTOR_Signaling

Paper: PMC11848799
